Paper: PMC4529799
Source: Rummagene, which extracts columns of genes from supplementary tables. Genes are given as human symbols even where the study used another organism, and not in the table's order.

Column: v1.xml-Table_1-Unnamed_0
Genes (8): C2CD3 CEP83 CEP89 DZIP1 FBF1 ODF2 SCLT1 TTBK2
